Source: Rummagene, which extracts columns of genes from supplementary tables. Genes are given as human symbols even where the study used another organism, and not in the table's order.

Genes (6): B3GAT1, CCR6, CD6, IL7R, LAG3, THBD
Column: AJT-20-1125-s001.docx-0-FITC_A488
Caption: in collaboration with the ONE Study EU Consortium and have already been described (Table **S1**)  Click here for additional data file

Genes (5): CCR7, CD28, CR2, CTLA4, NCAM1
Column: AJT-20-1125-s001.docx-0-PE
Caption: in collaboration with the ONE Study EU Consortium and have already been described (Table **S1**)  Click here for additional data file

Genes (5): CCR10, CD24, CD4, CLEC4C, FOXP3
Column: AJT-20-1125-s001.docx-0-APC_A647
Caption: in collaboration with the ONE Study EU Consortium and have already been described (Table **S1**)  Click here for additional data file

Paper: PMC7154724
